Gene lists read by software from the paper's tables and supplementary files (Rummagene). Names were converted to human gene symbols, whatever the organism studied; row order is not kept.

Genes (2280): A2M, A4GNT, AAMP, AANAT, ABCB1, ABCB6, ABCC10, ABCC5, ABCC8, ABCD3, ABCF3, ABHD16B, ABHD8, ABI3, ABLIM1, ABT1, ACAD10, ACADSB, ACBD4, ACBD5, ACCS, ACE, ACO2, ACOT13, ACOXL, ACP1, ACP5, ACTL10, ACYP2, ADAM11, ADAM12, ADAM19, ADAT1, ADAT2, ADCY3, ADCY6, ADCY7, ADGRG6, ADGRV1, ADK, ADRA1A, ADRA1B, ADSS2, AFMID, AGAP5, AGBL3, AGFG1, AGO2, AGPS, AGRN, AHI1, AICDA, AIG1, AIMP1, AK5, AKAP1, AKR1B1, AKR1B10, AKR1B15, AKT3, AKTIP, ALDH2, ALDH8A1, ALDOA, ALG3, ALG9, ALKAL2, ALKBH3, ALMS1, ALOX5AP, ALYREF, AMACR, AMFR, ANAPC1, ANAPC11, ANAPC5, ANAPC7, ANHX, ANKAR, ANKFY1, ANKLE2, ANKRD13A, ANKRD27, ANKRD46, ANKRD54, ANKRD55, ANKRD65, ANKRD9, ANKS1A, ANKUB1, ANKZF1, ANO3, ANTXR2, AP1G1, AP2M1, AP3M1, AP4E1, APOA1, APOA4, APOC2, APOC3, APOC4, APPL1, ARF1, ARF3, ARF4, ARFGAP1, ARFRP1, ARHGAP20, ARHGAP27, ARHGAP29, ARHGDIG, ARHGEF12, ARHGEF3, ARID1A, ARL14EP, ARL15, ARL16, ARL17A, ARL17B, ARL4A, ARL5B, ARLN, ARMC3, ARMC8, ARMS2, ARPC2, ARPC3, ARRDC3, ARRDC5, ARTN, ASB14, ASB3, ASIP, ASNSD1, ASPG, ASPHD1, ASPSCR1, ATAD3A, ATAD3B, ATE1, ATG12, ATG7, ATG9A, ATMIN, ATOH8, ATP10B, ATP2A1, ATP2A2, ATP2A3, ATP5MC1, ATP5MC3, ATP5MG, ATP6V0B, ATXN1L, ATXN2, ATXN2L, AURKAIP1, AUTS2, AXIN1, AXIN2, B3GALT2, B3GNT4, B4GALNT2, B4GALT3, BABAM1, BACE1, BAG3, BAG5, BAIAP2, BAIAP2L2, BARHL2, BAX, BCAM, BCAP29, BCAR1, BCAS3, BCAT2, BCCIP, BCKDK, BCL11B, BCL2L11, BCL7C, BCLAF1, BCO2, BCS1L, BDNF, BEST3, BICRAL, BIN3, BLID, BLOC1S2, BLOC1S3, BLTP3A, BMAL1, BMI1, BMP2, BMPR1B, BNIP3L, BPGM, BRAP, BRCA2, BRD7, BRIP1, BRK1, BST2, BSX, BTBD10, BTBD16, BTG4, BTN1A1, BTN2A1, BTN2A2, BTN3A1, BTN3A2, BTN3A3, BUB1, BUB3, BUD13, C10orf88, C10orf90, C11orf52, C11orf58, C11orf71, C12orf43, C12orf75, C12orf76, C17orf58, C19orf12, C19orf44, C19orf73, C1GALT1, C1QL1, C1QTNF12, C1orf210, C1orf35, C1orf50, C20orf144, C22orf23, C2orf68, C4orf46, C5orf52, C8orf58, CA11, CACNA1D, CACNB3, CALB2, CALCOCO2, CALD1, CALML6, CALN1, CAMK2G, CAMK2N2, CAMKK1, CAMKK2, CAMTA1, CAMTA2, CAND1, CANT1, CAPG, CAPN15, CAPNS2, CARD10, CARD8, CARMIL1, CASP6, CASTOR2, CATIP, CATSPERD, CAVIN2, CBFA2T2, CBLL1, CBLN4, CBS, CBX1, CBX3, CBX8, CCAR2, CCDC112, CCDC126, CCDC134, CCDC137, CCDC14, CCDC159, CCDC18, CCDC181, CCDC184, CCDC24, CCDC30, CCDC34, CCDC40, CCDC43, CCDC66, CCDC71L, CCDC85A, CCDC88A, CCKAR, CCN4, CCNA2, CCND3, CCNE1, CCNH, CCNK, CCNL2, CCNYL1, CCR7, CCSAP, CCT2, CCT7, CD164L2, CD274, CD2BP2, CD52, CD79B, CDC20, CDC27, CDC42BPA, CDC42BPB, CDC42EP1, CDC73, CDCA2, CDCA7, CDCA7L, CDIPT, CDK11A, CDK11B, CDK5RAP1, CDK5RAP3, CDKAL1, CEBPA, CEBPE, CENPN, CENPO, CEP120, CEP164, CEP170, CEP41, CEP70, CEP85, CEP95, CER1, CES1, CETN3, CFAP119, CFAP251, CFAP36, CFAP57, CFAP65, CFAP68, CFAP74, CFDP1, CFH, CFI, CGB2, CHAC2, CHAF1B, CHCHD1, CHCHD4, CHCHD5, CHFR, CHGB, CHML, CHMP4B, CHMP4C, CHRAC1, CHRD, CHST4, CHST5, CHST6, CKB, CKM, CLASRP, CLC, CLCA1, CLCA2, CLCA4, CLCF1, CLCN2, CLDN14, CLDND1, CLEC2L, CLEC4E, CLHC1, CLINT1, CLIP2, CLP1, CLPS, CLPTM1, CLRN3, CLTC, CMIP, CMTR2, CNEP1R1, CNKSR1, CNN3, CNOT12, CNOT2, CNOT9, CNPY3, CNTF, CNTNAP4, COA8, COG4, COG5, COL24A1, COL28A1, COL2A1, COL4A3, COL4A4, COLEC12, COMMD2, COMMD3, COMMD3-BMI1, COMMD7, COMTD1, COPE, COPG2, COPZ2, COQ8A, CORO1A, COX7C, CPA5, CPAMD8, CPSF6, CRAMP1, CREB1, CRELD1, CRHR1, CRIM1, CRIP3, CRLS1, CRPPA, CRTC3, CRYAA, CRYAB, CRYBA2, CSDC2, CSH2, CSHL1, CSNK1G3, CSTB, CTDSP1, CTDSPL, CTF1, CTRB1, CTRB2, CTSO, CTTN, CUL3, CUL9, CUZD1, CXADR, CXCR1, CXCR2, CYB561, CYB5D2, CYBRD1, CYFIP2, CYLD, CYP19A1, CYP24A1, CYP27A1, CYREN, CYRIB, CYTH1, DAW1, DBF4B, DBP, DBR1, DCAF16, DCAF17, DCAF4, DCAF5, DCAF7, DCAKD, DCDC1, DCDC2, DCTN1, DCTPP1, DCXR, DDA1, DDN, DDX23, DDX42, DDX5, DECR2, DEF6, DENND3, DESI1, DGKB, DHODH, DHX38, DIPK1B, DIS3L, DIXDC1, DLAT, DLD, DLEU7, DLK2, DLX1, DLX2, DLX3, DLX4, DMPK, DNAAF1, DNAAF11, DNAAF19, DNAH11, DNAH17, DNAH8, DNAJB7, DNAJC1, DNAJC11, DNAJC22, DNAJC24, DNAJC27, DNAJC5, DNAL1, DNAL4, DNMT3A, DNMT3B, DNPH1, DNTTIP2, DOCK10, DOCK5, DOCK6, DOK5, DOP1B, DPF3, DPH2, DPP4, DPP9, DPY19L3, DPYSL2, DPYSL4, DR1, DRC2, DTX4, DUS4L, DUSP19, DVL3, DYNC1H1, DYNC1I2, DYNLL1, DYNLL2, DZIP1L, E2F1, E2F3, EBF1, EBF2, EBF3, EBNA1BP2, EBPL, ECD, ECE2, EDAR, EDRF1, EEF1A2, EEF1AKMT2, EEF2, EFCAB13, EFEMP1, EFR3B, EFTUD2, EGF, EGFL7, EGR3, EIF2A, EIF2B5, EIF2S2, EIF3L, EIF3M, EIF4A3, EIF4G1, EIF4G2, EIF5, ELAPOR2, ELL, ELMOD2, ELOVL1, ELOVL6, ELP4, EMC6, EML2, EML6, EMX1, ENC1, ENDOU, ENGASE, ENOSF1, ENPEP, EP300, EPB41L4A, EPHB3, EPHX2, EPOR, EPX, ERC2, ERCC1, ERCC2, ERI3, ERICH6, ERMAP, ERN1, ERP29, ESAM, ESPN, ESYT3, ETFDH, ETNPPL, ETV1, EVX1, EXO1, EXOC3L2, EXOC6B, EXOSC9, EXPH5, EXT2, F13A1, F2RL3, FA2H, FAABTP, FAAP100, FAAP20, FABP2, FAIM, FAM110C, FAM111A, FAM111B, FAM114A1, FAM117A, FAM124B, FAM131A, FAM161B, FAM174B, FAM180A, FAM184B, FAM187A, FAM216A, FAM221A, FAM222A, FAM228A, FAM228B, FAM234A, FAM241A, FAM24B, FAM76A, FANCE, FAR1, FARSB, FASTKD2, FAXC, FBLN7, FBRS, FBRSL1, FBXL19, FBXL4, FBXO10, FBXO41, FCER2, FDX1, FDXACB1, FEM1C, FERMT1, FEZ2, FGF21, FGF9, FGFR2, FGG, FGR, FH, FHIT, FIBIN, FKBP11, FMNL1, FNBP1L, FNDC10, FNDC11, FNDC9, FOS, FOSB, FOXJ3, FOXL2, FOXL2NB, FREM1, FREM3, FRMPD1, FRS2, FSIP2, FST, FSTL1, FTL, FTO, FTSJ3, FUCA2, FUT1, FUT2, FUT5, FXYD6, FZD2, FZD5, GAB1, GABARAPL2, GABBR1, GABPB1, GABRD, GALNT17, GALR2, GALR3, GAN, GAPT, GAR1, GASK1B, GBP1, GBP2, GBP3, GBP4, GBP5, GBP7, GCA, GCAT, GCG, GCHFR, GCLM, GDPD1, GFAP, GFER, GFUS, GGA1, GGCX, GGT6, GH1, GIMAP5, GIPR, GIT2, GJC1, GJC2, GLB1L, GLCCI1, GLDN, GLG1, GLP1R, GLRB, GLRX2, GLRX3, GLRX5, GLS, GLTP, GLYAT, GLYATL1, GMEB2, GNAO1, GNB1, GNG11, GNGT2, GNLY, GNMT, GOLGA3, GORASP2, GOSR2, GP1BA, GPATCH3, GPATCH8, GPBAR1, GPBP1, GPD1L, GPN2, GPN3, GPR155, GPR20, GPR22, GPR75, GPR75-ASB3, GPR87, GPX5, GPX6, GRB14, GRHL2, GRHPR, GRIK4, GRM1, GRM4, GRM5, GSDMC, GSTCD, GSTO1, GSTO2, GTF2B, GTF2I, GTF2IRD1, GTF2IRD2, GTF2IRD2B, GTPBP1, GTPBP2, GUCY1A1, GUCY1B1, GUK1, GYPE, GYS1, GZMK, H1-0, H1-1, H1-2, H1-3, H1-4, H1-5, H1-7, H2AC1, H2AC11, H2AC12, H2AC13, H2AC14, H2AC15, H2AC16, H2AC17, H2AC25, H2AC4, H2AC7, H2AC8, H2BC11, H2BC12, H2BC13, H2BC14, H2BC15, H2BC17, H2BC3, H2BC5, H2BC9, H3-4, H3C1, H3C10, H3C11, H3C12, H3C2, H3C3, H3C4, H3C6, H3C7, H3C8, H4C1, H4C11, H4C12, H4C13, H4C2, H4C3, H4C4, H4C5, H4C6, H4C8, H4C9, HARS1, HAT1, HAUS8, HBM, HBP1, HBQ1, HBZ, HCK, HDAC7, HDDC3, HEATR3, HECTD4, HEG1, HELZ2, HES3, HESX1, HEXIM1, HEXIM2, HEY1, HFE, HGS, HIBCH, HIF1AN, HIGD1B, HIPK2, HIRIP3, HIVEP2, HIVEP3, HKDC1, HLTF, HMGN2, HMGN4, HMX2, HMX3, HNRNPA2B1, HOATZ, HOXA1, HOXA10, HOXA11, HOXA13, HOXA2, HOXA3, HOXA4, HOXA5, HOXA6, HOXA7, HOXA9, HOXB1, HOXB13, HOXB2, HOXB3, HOXB4, HOXB5, HOXB6, HOXB7, HOXB8, HOXB9, HOXD1, HOXD10, HOXD11, HOXD12, HOXD13, HOXD3, HOXD4, HOXD8, HOXD9, HP, HPGDS, HPR, HRH1, HROB, HS2ST1, HSBP1, HSD11B1L, HSD17B12, HSD17B14, HSD3B7, HSDL1, HSF2BP, HSF5, HSPA13, HSPA6, HSPB2, HTRA1, HYCC1, HYI, IBA57, ICA1, ICAM2, ICMT, IDO1, IFI30, IFI6, IFIH1, IFIT2, IFT81, IGFBP2, IGFBP5, IKZF5, IL12B, IL15, IL18, IL6, IL6ST, ILRUN, IMMP1L, IMPA1, INKA2, INO80E, INPP1, INPP4B, INPP5A, INPP5F, INTS2, IPO13, IQCN, IRF5, IRS1, IRX3, IRX5, IRX6, IST1, ITGA2B, ITGA3, ITGA6, ITGAL, ITGAM, ITGAX, ITGB3, ITGB5, ITGB8, ITIH4, ITK, ITSN2, IZUMO1, JAK1, JHY, JMJD4, JMJD6, JOSD1, KALRN, KANK2, KANSL1, KANSL2, KARS1, KAT6B, KAT7, KAT8, KCNA4, KCNC1, KCNH6, KCNJ11, KCNK5, KCNMB4, KCNN1, KCNN2, KCNT1, KCTD10, KCTD13, KCTD9, KDF1, KDM2B, KDM4B, KDM7A, KIAA0319, KIAA1217, KIF22, KIF23, KIF26A, KIF5C, KLC1, KLC3, KLC4, KLF14, KLF3, KLF7, KLHDC10, KLHDC3, KLHL17, KLHL21, KLHL24, KLHL5, KLHL6, KLHL7, KLRC4-KLRK1, KLRG1, KLRG2, KMO, KNTC1, KPNA3, KPNB1, KRT72, KRT73, KYAT3, L3MBTL2, LAMB1, LAMP5, LAP3, LARP1, LARP6, LAT, LAYN, LCORL, LDHD, LDLRAP1, LEF1, LGALS1, LGALS2, LGALS3BP, LGR4, LGR5, LHFPL5, LIMD2, LIME1, LIMK1, LIN7A, LIN7C, LKAAEAR1, LMBR1L, LMNA, LMO4, LMTK1, LNPK, LONP1, LOX, LPCAT1, LPCAT2, LPO, LPXN, LRAT, LRGUK, LRIT3, LRP12, LRRC10, LRRC25, LRRC27, LRRC37A, LRRC37A2, LRRC37A3, LRRC46, LRRC49, LRRC73, LRRC8B, LRRC8C, LRRC8D, LSM11, LSM4, LUC7L, LYSMD3, LYZ, LZTS2, M6PR, MAD2L1, MAD2L1BP, MAL, MAMSTR, MAP2K3, MAP3K1, MAP3K20, MAP3K3, MAP3K6, MAP6D1, MAP7, MAP9, MAPK13, MAPK3, MAPK4, MAPKAPK5, MAPRE1, MAPT, MARK3, MARK4, MARVELD3, MAT2A, MAZ, MBLAC2, MBTPS1, MCCC1, MCF2L2, MCHR1, MCM8, MCMBP, MCRIP2, MDH1B, MDM2, MEA1, MED13, MED19, MED26, MED28, MED8, MEF2C, MEI1, MEIOC, MERTK, MEST, METAP1D, METTL21A, METTL23, METTL26, METTL4, METTL8, MFAP5, MFF, MFSD11, MFSD2B, MFSD6, MGAT5B, MGLL, MIB2, MICALL1, MICOS13, MICU2, MILR1, MIOS, MKRN2, MKS1, MKX, MLEC, MLKL, MLLT10, MLXIP, MMEL1, MMP23B, MMP28, MNT, MOB2, MOGAT1, MON1B, MORC3, MORN1, MORN3, MPDZ, MPEG1, MPG, MPL, MPO, MPP3, MPP7, MPV17L2, MRAS, MRC2, MRGBP, MRPL10, MRPL12, MRPL14, MRPL2, MRPL20, MRPL28, MRPL34, MRPL43, MRPL55, MRPS18A, MRPS23, MRPS28, MSRB2, MSTN, MT1A, MT1E, MT1F, MT1G, MT1H, MT1M, MT1X, MT2A, MTCP1, MTF2, MTFR2, MTG1, MTIF2, MTMR11, MTMR4, MTURN, MTX2, MUC13, MUC8, MVB12A, MVP, MXRA8, MYB, MYBBP1A, MYC, MYL11, MYL4, MYL9, MYO9B, MYOD1, MYOZ2, MYRFL, NAA25, NAB1, NABP1, NADK, NAGA, NAMPT, NAP1L4, NAT8, NCALD, NCAM1, NCAPG, NCBP3, NCF1, NCF2, NCOA1, NCR3LG1, NDC80, NDNF, NDRG1, NDST2, NDUFA11, NDUFAF8, NDUFB10, NDUFB8, NEBL, NECAB3, NECTIN2, NEFM, NELL2, NEMP2, NFATC2IP, NFE2L1, NFE2L2, NFE2L3, NGFR, NKAIN4, NKAPD1, NKAPL, NKD1, NME4, NME9, NMT1, NOAZFP, NOC2L, NOCT, NOD2, NOG, NOL12, NOL9, NOSIP, NOTCH1, NOTO, NOVA2, NOXO1, NPBWR2, NPEPPS, NPNT, NPRL3, NPTX1, NPY2R, NR0B2, NR2F6, NRF1, NRGN, NRIP1, NRSN1, NSF, NSG1, NSUN6, NT5DC4, NTN5, NUCB2, NUDC, NUDT19, NUDT21, NUDT3, NUDT7, NUP107, NUP42, NXPH1, NXPH3, NYAP2, OAS1, OAS2, OAS3, OASL, OAT, OBSCN, OCEL1, ODAD2, ODAD3, ODF2L, OGFOD1, OGFR, OLA1, OLFM1, OPRL1, OR10AD1, OR10Q1, OR12D2, OR1E2, OR2B2, OR2B3, OR2B6, OR2J2, OR2W1, OR4A5, OR4C46, OR5B12, OR5B17, OR5B2, OR5B21, OR5B3, OR5V1, ORAI1, ORAI3, ORMDL1, OSBP, OSBPL11, OSBPL7, OSGEPL1, OSTC, OTOG, OTUD1, OTUD4, OXLD1, P2RX1, P2RX2, P2RX3, P2RX4, P2RY13, P3H1, PABPC1, PACRG, PACSIN1, PAFAH1B1, PAFAH1B2, PAGR1, PANK4, PAPLN, PAQR5, PARL, PARP12, PARP4, PARP9, PARVA, PARVB, PATL1, PATL2, PAX2, PAX5, PAX6, PBRM1, PBXIP1, PCDH18, PCED1B, PCMTD1, PCMTD2, PCSK7, PCYT2, PDCD1, PDCD10, PDCD5, PDE10A, PDE4DIP, PDE5A, PDE7B, PDGFC, PDIA2, PDIK1L, PDK1, PDK2, PDLIM2, PDLIM5, PDXK, PDXP, PEX10, PEX2, PEX3, PEX39, PEX6, PFDN4, PFKM, PFN2, PGAM5, PGAP6, PGBD1, PGBD2, PGGT1B, PGPEP1, PHACTR2, PHB1, PHETA1, PHETA2, PHF13, PHF20L1, PHF5A, PHKG2, PHLPP2, PHOSPHO1, PHYHIP, PICK1, PIGP, PIGV, PIH1D2, PIK3C2A, PIK3CB, PIK3CG, PIP4K2A, PITX2, PIWIL2, PKN2, PLA2G12A, PLA2G4C, PLAGL1, PLAU, PLBD2, PLCB1, PLCD3, PLCD4, PLD5, PLEKHA1, PLEKHG5, PLEKHM1, PLEKHM3, PLIN3, PLIN5, PLK2, PLRG1, PLVAP, PLXDC1, PLXDC2, PMFBP1, PMM1, PMS1, PNKD, PNMA2, PNPO, PNPT1, POFUT4, POLE, POLG2, POLH, POLR1A, POLR1B, POLR1C, POLR1E, POLR1G, POLR2F, POLR2H, POLR3D, POLR3H, POM121C, POM121L2, POMC, POP5, POU2AF3, POU3F2, PPARD, PPBP, PPCS, PPDPF, PPIC, PPIH, PPM1D, PPM1E, PPM1N, PPP1CC, PPP1R13B, PPP1R13L, PPP1R14A, PPP1R16B, PPP2R1B, PPP2R2A, PPP2R5D, PPP3CC, PPP4C, PPP4R3B, PPTC7, PRAC1, PRADC1, PRDM16, PRDM6, PRKAG1, PRKAR2B, PRKCE, PRKCZ, PRKN, PRLHR, PROKR2, PRPF6, PRR11, PRR14, PRR18, PRR22, PRR29, PRR35, PRRT2, PRSS16, PRSS33, PRSS36, PRSS53, PSEN1, PSIP1, PSMB6, PSMC5, PSMD14, PSMD2, PSMD7, PSMD9, PSME4, PSTK, PTCD3, PTCRA, PTF1A, PTK2, PTK2B, PTK6, PTK7, PTP4A3, PTPN11, PTPN4, PTPRB, PTPRE, PTPRF, PTPRN, PTPRR, PTPRS, PTRH2, PTRHD1, PTS, PXDN, PXDNL, PXMP2, PXMP4, PZP, QKI, QPCT, RAB11FIP5, RAB18, RAB20, RAB3C, RAB3D, RAB3IP, RAB8A, RAC1, RAC3, RAD51B, RAD51C, RAD9B, RALY, RALYL, RANGAP1, RAP1GAP2, RAPGEF3, RAPGEF4, RAPGEF5, RASA1, RASIP1, RBL2, RBM25, RBM7, RBMXL1, RBX1, RCC1L, RCN1, RDH11, RDX, REEP1, RELL1, RER1, REX1BD, RFC1, RFC2, RFWD3, RFX2, RGL3, RGPD8, RGS1, RGS11, RGS18, RGS19, RGS2, RGS6, RGS9BP, RHBDD1, RHBDF1, RHOB, RHOF, RHOU, RIMKLA, RIMKLB, RITA1, RNASEH2B, RND1, RNF13, RNF145, RNF150, RNF151, RNF157, RNF181, RNF187, RNF207, RNF214, RNF220, RNF25, RNF34, RNF40, RNF43, RO60, ROPN1, RORC, RPAP3, RPGRIP1L, RPH3A, RPL10A, RPL18, RPL18A, RPL34, RPL36, RPL37A, RPL4, RPL5, RPL6, RPL7L1, RPRML, RPS10, RPS10-NUDT3, RPS11, RPS13, RPS2, RPS27A, RPS6KA1, RPS6KL1, RRAS, RRM2B, RRP1B, RRP36, RSPH9, RSRC2, RTEL1, RTN4, RTN4RL2, RUFY4, RUNDC3A, RUVBL2, RXFP2, S100A10, S1PR5, SAAL1, SACK1E, SAFB, SAFB2, SAMD10, SAMD5, SAYSD1, SC5D, SCAF1, SCAND3, SCD, SCG2, SCG3, SCGN, SCIN, SCN4A, SCPEP1, SCRN2, SCRN3, SCUBE3, SDCCAG8, SDHD, SDSL, SEC24B, SEC24C, SEC31B, SECISBP2L, SELENOH, SELENOT, SELP, SEMA4G, SEMA6A, SENP1, SEPHS2, SEPTIN4, SERP1, SERPINB8, SERPING1, SERPINI1, SETD1A, SETD1B, SETD3, SETD4, SETD9, SEZ6L2, SF3B3, SF3B6, SFN, SFR1, SFTPB, SFXN3, SFXN4, SFXN5, SGCG, SH2B3, SH3BGRL2, SH3BGRL3, SH3BP1, SH3BP5L, SH3GL1, SH3GLB1, SH3YL1, SHD, SHPRH, SIDT2, SIK1, SIK2, SIK3, SIN3B, SIRT4, SKA2, SKAP1, SKAP2, SKI, SKIDA1, SLC10A3, SLC10A5, SLC11A1, SLC16A8, SLC17A3, SLC19A3, SLC20A1, SLC22A7, SLC25A10, SLC25A11, SLC25A12, SLC25A17, SLC25A39, SLC26A3, SLC26A4, SLC26A8, SLC27A1, SLC29A1, SLC2A1, SLC2A3, SLC2A4RG, SLC35B1, SLC35B4, SLC35E1, SLC35E2B, SLC38A1, SLC38A10, SLC38A9, SLC39A14, SLC43A1, SLC43A3, SLC44A3, SLC45A3, SLC45A4, SLC48A1, SLC4A1, SLC4A10, SLC5A5, SLC6A1, SLC6A11, SLC6A13, SLC6A2, SLC7A11, SLC8A2, SLC8B1, SLC9A1, SLCO3A1, SLF2, SLIT2, SMAD6, SMARCA5, SMARCAD1, SMARCD2, SMG8, SMIM29, SMIM7, SMKR1, SMO, SMTNL1, SMURF2, SMYD5, SNAP47, SNAPC5, SNCAIP, SNRPC, SNTA1, SNTG1, SNU13, SNX10, SNX11, SNX16, SNX2, SNX20, SNX4, SOCS3, SORCS3, SORL1, SORT1, SOX15, SOX18, SOX30, SOX4, SOX6, SP2, SP6, SP8, SP9, SPACA4, SPAG6, SPAG7, SPARC, SPATA32, SPDEF, SPDYC, SPHK2, SPNS1, SPNS2, SPNS3, SPOP, SPPL2A, SPPL2C, SPPL3, SPR, SPRYD7, SRCAP, SRF, SRFBP1, SRMS, SRP68, SRPK1, SRSF2, SRSF3, SRSF9, SSRP1, SSU72, ST13, ST3GAL1, ST3GAL3, ST3GAL5, ST8SIA2, STAP1, STAT1, STAT4, STH, STIM2, STK16, STK31, STK32C, STK36, STMN1, STMN2, STMN3, STMN4, STMP1, STRADA, STRIP2, STUM, STX11, STX1B, STX4, STXBP5, SULT1A3, SULT2B1, SUPT4H1, SV2B, SVBP, SVOP, SWSAP1, SYCE1L, SYNGR2, SYNGR3, SYNPO2, SYPL1, SYT13, SYTL1, SZT2, TACO1, TAF11, TAF8, TAGLN, TAMM41, TANC2, TANK, TAOK2, TAPT1, TAS1R1, TASOR, TAT, TAX1BP1, TBC1D1, TBC1D10B, TBC1D16, TBCK, TBKBP1, TBL3, TBR1, TBX2, TBX21, TBX4, TBX5, TBX6, TBXAS1, TCEA2, TCEA3, TCFL5, TCHP, TCL1A, TCP11, TDP2, TDRD9, TEAD3, TEF, TENT4B, TENT5B, TEPSIN, TERF2IP, TERT, TEX14, TEX2, TFAP2E, TFF1, THAP10, THAP2, THAP3, THG1L, THOC1, THPO, THSD4, TIAL1, TICAM1, TIE1, TIMM10, TIMM8B, TIMP2, TIMP4, TIPE1, TIPE3, TIPIN, TJAP1, TK1, TKT, TLCD3B, TLE3, TLK1, TLR1, TLR6, TM4SF4, TM4SF5, TMBIM1, TMC6, TMCC2, TMED5, TMEM106C, TMEM116, TMEM120B, TMEM125, TMEM140, TMEM150A, TMEM161B, TMEM170A, TMEM18, TMEM218, TMEM231, TMEM235, TMEM240, TMEM25, TMEM38A, TMEM43, TMEM52, TMEM63B, TMEM71, TMEM87B, TMOD2, TMPRSS13, TMUB2, TMX2, TMX4, TNFRSF10B, TNFRSF10C, TNFRSF25, TNFRSF6B, TOB2, TOMM5, TOX3, TP53I3, TPD52L2, TPO, TPRKB, TRA2A, TRAF3, TRAFD1, TRAPPC6A, TRAPPC9, TREML1, TRERF1, TRIM11, TRIM13, TRIM17, TRIM27, TRIM36, TRIM37, TRIM38, TRIM63, TRIM73, TRIOBP, TRMT10B, TRMT6, TRMT61A, TRNP1, TRPM7, TRPV4, TSC22D2, TSEN2, TSHZ2, TSHZ3, TSLIG3A, TSNARE1, TSPAN13, TSPAN16, TSPAN33, TSPAN4, TSPAN8, TSPOAP1, TTBK1, TTC1, TTC12, TTC17, TTC3, TTC39B, TTL, TTLL10, TTLL3, TTLL6, TUBA1A, TUBA1B, TUBA1C, TUBB4B, TUBD1, TULP1, TXNL4B, TYMS, U2AF1, UACA, UBAC1, UBASH3B, UBE2G1, UBE2H, UBE2L6, UBE2O, UBE2Z, UBE3B, UBE4A, UBLCP1, UCHL5, UCKL1, ULK1, UMAD1, UMPS, UNC119B, UNC45A, UNC5C, URI1, UROS, USE1, USH1C, USHBP1, USP25, USP36, USP37, USP38, USP39, USP53, USP6, USP8, VAC14, VAMP3, VAMP5, VAMP8, VASP, VAT1L, VCL, VDAC2, VDR, VEGFA, VEZF1, VGLL4, VIT, VKORC1, VLDLR, VMAC, VMP1, VPS29, VPS8, VRK1, VTA1, VWA1, VWA5B2, VWDE, WDR11, WDR49, WDR59, WDR90, WDR91, WDTC1, WIPF1, WLS, WNT1, WNT10B, WNT3, WNT3A, WNT6, WNT8B, WNT9A, WNT9B, WSB2, XKR7, XPNPEP3, XPO5, XRCC3, XRCC6, YBX1, YEATS2, YEATS4, YES1, YIPF3, YPEL2, YPEL3, YPEL4, YTHDC2, YWHAH, YWHAZ, ZACN, ZBTB18, ZBTB46, ZBTB48, ZBTB5, ZC2HC1A, ZC3H12C, ZC3H6, ZC3H7B, ZC3H8, ZC3HC1, ZCCHC7, ZDHHC18, ZDHHC20, ZDHHC21, ZDHHC4, ZDHHC5, ZFAND1, ZFHX3, ZFHX4, ZFP1, ZFP36L1, ZFP91, ZFYVE1, ZFYVE21, ZFYVE26, ZGPAT, ZKSCAN3, ZKSCAN4, ZKSCAN8, ZMAT2, ZMYND12, ZNF10, ZNF112, ZNF114, ZNF117, ZNF12, ZNF136, ZNF140, ZNF142, ZNF148, ZNF165, ZNF184, ZNF19, ZNF20, ZNF225, ZNF23, ZNF26, ZNF268, ZNF300, ZNF311, ZNF318, ZNF322, ZNF326, ZNF341, ZNF385D, ZNF391, ZNF410, ZNF423, ZNF433, ZNF439, ZNF48, ZNF480, ZNF503, ZNF512B, ZNF536, ZNF593, ZNF605, ZNF625, ZNF629, ZNF641, ZNF644, ZNF646, ZNF652, ZNF668, ZNF672, ZNF678, ZNF688, ZNF689, ZNF69, ZNF691, ZNF692, ZNF700, ZNF706, ZNF747, ZNF76, ZNF763, ZNF764, ZNF768, ZNF771, ZNF785, ZNF804A, ZNF821, ZNF84, ZNF878, ZNF891, ZNHIT6, ZNRF1, ZPR1, ZSCAN12, ZSCAN16, ZSCAN23, ZSCAN31, ZSCAN9, ZSWIM8, ZZEF1
Column: 41588_2025_2269_MOESM4_ESM.xlsx-Supplementary_Table_20-Unnamed_2

Genes (834): AADAT, ABHD12, ACAD8, ACADVL, ACAP1, ACAP2, ACKR3, ACSS1, ACVR2A, ADAMTS15, ADAMTS8, ADCY5, ADGRL2, ADGRL4, ADK, AEBP1, AFF3, AGAP1, AGFG1, AHRR, AHSP, AKAP6, ALDOA, ALG14, ALG2, ALOXE3, ANKRD10, ANKRD42, ANKRD6, AP3M1, AP5M1, APLP2, APMAP, APOBR, APOL3, ARB2A, ARFGEF2, ARHGAP15, ARHGAP32, ARHGDIB, ARL13B, ARL2, ARL4C, ARL5B, ARMC5, ARPP19, ARPP21, ARRDC3, ASB18, ASCL2, ASGR1, ASPHD1, ASPM, ATL3, ATP12A, ATP2A1, ATP2A3, ATP6V1E1, ATPAF1, ATXN2L, AUH, B3GAT1, B4GALNT3, BAAT, BACC1, BACH2, BAD, BANK1, BBIP1, BCKDK, BCL11A, BCL2L10, BCL2L13, BCL6B, BDH2, BEST1, BFSP1, BID, BIVM, BRD9, BTN3A3, BTNL9, C14orf132, C17orf107, C1QB, C1QBP, C1QL3, C1orf74, C1orf87, C2orf15, C3orf38, C4BPA, C9orf50, C9orf72, CA1, CA10, CAB39, CACNA1C, CACNB2, CADPS, CALHM6, CAMK1G, CAMK2B, CAMK2G, CAMTA2, CAPN1, CATSPERZ, CAVIN4, CBS, CCDC127, CCDC146, CCDC81, CCDC83, CCDC85A, CCDC86, CCDC88B, CCDC89, CCDC90B, CCKAR, CCL26, CCM2, CCND2, CCPG1, CD19, CD34, CD38, CD46, CD5, CD55, CDH19, CDH7, CDIPT, CDK20, CDX2, CEP72, CERKL, CFAP119, CFAP206, CFH, CFHR1, CFHR3, CFHR4, CFHR5, CGA, CGGBP1, CGRRF1, CHCHD1, CHMP2B, CHRNE, CHST10, CISD2, CKS2, CLCN3, CLDN17, CLN3, CMPK1, CMTM8, CNN3, CNOT10, CNOT11, CNTN4, COA5, COCH, COL15A1, COL4A3, COL4A4, COMTD1, COPS8, COX11, COX8A, CPN2, CPSF7, CR1, CR1L, CR2, CRACDL, CRB1, CREBZF, CRTAC1, CST3, CST7, CSTB, CTBS, CTNS, CWC22, CYB561A3, CYP2J2, CYP4A11, DAAM1, DAGLA, DAPP1, DAW1, DBNL, DCAF16, DCP1B, DDB1, DDB2, DDIT4, DDIT4L, DDX56, DERL2, DHFR2, DHX33, DIRAS2, DISC1, DLG2, DLG4, DNAJB14, DNAJC4, DNER, DPYD, DSC2, DSEL, DTX2, DUSP22, DYNLT1, EED, EFEMP1, EFHD2, EFNA5, EHBP1, EHBP1L1, EIF3C, EIF3CL, EIF5A, ENO3, ENTPD6, EPHA3, EPHA6, ERP44, ESRRA, EXOC3, EXOC5, F13B, FAAH, FADS2, FAM162A, FAM171A1, FAM43A, FAM89B, FANCL, FAU, FBRS, FBXL17, FBXO36, FEN1, FER, FERMT3, FGL2, FKBP2, FKBP4, FLRT1, FLRT3, FLT3, FOXC1, FOXD2, FOXE3, FOXP2, FUS, FZD4, G0S2, GADD45G, GADL1, GALNT12, GALNT5, GALNTL6, GBE1, GBP1, GBP2, GBX2, GCH1, GINS1, GLB1L2, GMDS, GNAI1, GNB5, GNG5, GP5, GPBAR1, GPD2, GPR12, GPR137, GPR150, GPR85, GSAP, GSDMD, GSX1, GTF2IRD2, GTF2IRD2B, GTF3A, GTF3C1, GZF1, GZMB, H2AZ1, H2AZ2, HACD1, HACD2, HAPLN3, HES7, HIKESHI, HIP1, HIRIP3, HKDC1, HMSD, HNF4G, HOOK1, HPF1, HPSE2, HSD11B1, HSD3B7, HSF2BP, HTR1A, IER5L, IFRD1, IGSF9B, IL15, IL15RA, IL17RA, IL27, IMMP2L, INCA1, INO80E, INPP4A, INVS, IRF4, IRF6, IRS1, ITGA4, ITGAD, ITGAL, ITGAM, ITGAX, ITPRID2, JAK2, JAM3, KAT14, KAT6B, KAT8, KATNIP, KCNJ3, KCNK4, KCNT2, KDR, KIAA0232, KIAA0753, KIAA0825, KIF16B, KIF1C, KIF22, KIF5C, KIT, KRABD2, KRTAP24-1, L1TD1, LAMB3, LAMC1, LAP3, LAT, LDHD, LGALS3BP, LINGO2, LIPT1, LNX2, LONRF2, LPAR3, LRRC10B, LRRC14B, LRRC41, LRRC8A, LRRN3, LRTM2, LSG1, LYG1, LYG2, LYPD6B, LYRM2, MACROD1, MACROD2, MAF, MAGI2, MAN2A1, MAP10, MAP3K7, MARK2, MAZ, MBD5, MCTP1, MDFIC, MDH1, MDH2, MDN1, ME3, MED31, MFAP3L, MFF, MGAT4A, MGST1, MICAL3, MINDY3, MINK1, MIS12, MITD1, MIX23, MOB3B, MOV10, MRPL30, MRPL49, MRPL50, MRPS16, MS4A14, MSANTD3, MT2A, MTIF3, MTMR6, MUC1, MVP, MXI1, MYL11, MYL7, MYO1G, MYO5C, MYOF, MYOZ1, MYRF, N4BP2L1, NANP, NCAM1, NCAPD3, NCAPG, NCF1, NDST2, NDUFV3, NEK1, NEK7, NEURL4, NEUROD1, NFATC2IP, NFIA, NFRKB, NGEF, NINL, NKD2, NLRC5, NLRP1, NMS, NOVA1, NPC1L1, NPIPB12, NPIPB6, NPIPB7, NPIPB8, NPIPB9, NR2F1, NR4A2, NR4A3, NR5A2, NRP2, NRXN2, NSUN3, NSUN6, NTM, NTNG1, NTPCR, NUDCD3, NUDT12, NUDT13, NUDT22, NUP58, NUP88, NUPR1, NXT1, NYAP2, OGDH, ONECUT1, OPCML, ORAI3, ORC3, ORC4, OTUB1, OTX1, OVOL2, PAFAH1B1, PALLD, PAN3, PAPOLG, PARD3B, PARP3, PARP4, PATJ, PATL1, PATL2, PBX3, PCDH10, PCDH7, PCDH9, PCF11, PCSK2, PDCD4, PDCD6, PDCL3, PDE9A, PDX1, PDZK1IP1, PELI2, PET117, PEX2, PEX26, PFKFB2, PGA3, PGA4, PGA5, PHKG2, PHTF2, PICALM, PID1, PIERCE2, PIGB, PIK3C3, PIMREG, PITPNM3, PLAAT4, PLCB3, PLD2, PLEKHG4B, PLPPR5, PLXNA2, PM20D2, PNPT1, PNRC1, POFUT4, POLA2, POLD2, POLM, POLR1D, POMZP3, PPIA, PPP1R14B, PPP1R2, PPP1R3A, PPP3CA, PRDM10, PRDM15, PRDX5, PREX1, PROS1, PRPF19, PRR14, PRRT2, PRSS23, PRSS36, PRSS53, PRSS8, PRTG, PSMB10, PSMD1, PSME1, PSME2, PTBP2, PTER, PTGDR2, PTPN12, PTPRC, PURB, PYCARD, PYDC1, PYGB, PYGO1, R3HCC1L, RAB27A, RAB30, RABEP1, RABEP2, RARS2, RASGRP2, RASL11A, RASL11B, RBMS3, REL, RERG, REV1, RGS1, RIPK1, RIT2, RNF167, RNF31, RNF40, RNF6, RNGTT, RPAIN, RPL21, RPS6KA4, RPS6KA5, RRAGD, RRP12, RRP1B, RSBN1L, RSL24D1, RSPH1, RSU1, RWDD3, SAMD13, SAMTOR, SANBR, SAXO4, SBK1, SCAF4, SCG3, SCIMP, SDHA, SDHAF2, SDSL, SEC22A, SEC24C, SEC61B, SECISBP2, SEMA4D, SEMA5B, SEPHS2, SEPTIN1, SERPINB13, SERPINB5, SERPINB6, SERPINB8, SETBP1, SETD1A, SEZ6L2, SFRP5, SGF29, SH2B1, SH3PXD2A, SHOC2, SHPK, SIPA1L2, SKIC3, SLC12A7, SLC15A3, SLC15A5, SLC16A11, SLC16A13, SLC16A14, SLC19A3, SLC25A11, SLC25A18, SLC25A24, SLC25A45, SLC25A46, SLC37A1, SLC39A8, SLC3A2, SLC52A1, SLC9A3, SLC9B1, SLF1, SLIT2, SMARCA2, SMC3, SMCO4, SMIM30, SMNDC1, SNRPB2, SNX10, SNX19, SNX7, SOX1, SP100, SP110, SP140, SP140L, SPATA19, SPHKAP, SPINDOC, SPNS1, SRCAP, SRD5A3, SRSF12, SSX2IP, ST14, ST8SIA6, STAT1, STAT5A, STIL, STIP1, STRAP, STT3B, STX17, STX19, STX1B, STX4, STX5, STXBP4, STXBP6, STYXL1, SULF2, SULT1A1, SULT1A2, SULT1A4, SYK, SYNDIG1, SYNE2, SYNPR, SYT4, SYT7, SYTL2, SYVN1, TAL1, TAOK2, TBC1D10B, TBC1D8, TCF7L2, TEX10, TEX29, TFF3, TGFBR1, TGFBR2, THYN1, TIAM1, TKFC, TLCD3B, TM7SF2, TMED4, TMEFF1, TMEFF2, TMEM109, TMEM121B, TMEM126A, TMEM126B, TMEM132A, TMEM138, TMEM158, TMEM168, TMEM17, TMEM179B, TMEM216, TMEM223, TMEM232, TMEM258, TMEM44, TMEM45B, TMEM60, TMOD3, TMPRSS3, TOM1L1, TP53, TRABD2B, TRAF3IP3, TRIM72, TRIM73, TRIP12, TRMT112, TRPT1, TSGA10, TSPAN9, TTC12, TTC32, TTLL7, TUFM, TXNDC17, U2AF1, UBASH3A, UBE2D3, UBE2D4, UBE2E3, UBE2J1, UBE2L6, UBTD1, UGP2, UMODL1, UNC50, UPK3B, UQCRH, URGCP, USP12, USP18, USP6, UTP25, VAMP5, VCL, VCPIP1, VDAC2, VEGFB, VKORC1, VMO1, VPS26B, VPS37C, VRK2, VSX1, VTI1A, VWCE, WARS1, WASF3, WDPCP, WDR4, WDR5B, WDR72, WDR74, WNT7A, WRAP53, WRNIP1, XPO6, XXYLT1, YKT6, YOD1, YWHAG, ZBTB21, ZBTB41, ZBTB44, ZC2HC1A, ZDHHC11, ZDHHC11B, ZDHHC6, ZFHX4, ZFPM2, ZMIZ2, ZMYND15, ZNF189, ZNF232, ZNF292, ZNF337, ZNF385B, ZNF48, ZNF594, ZNF629, ZNF646, ZNF668, ZNF768, ZNF771, ZNF800, ZNF843, ZNF860, ZNHIT2, ZNRD2, ZP1, ZP3, ZSWIM8
Column: 41588_2025_2269_MOESM4_ESM.xlsx-Supplementary_Table_21-Unnamed_1

Paper: PMC12626885 (part 2 of 5)
